Gene lists read by software from the paper's tables and supplementary files (Rummagene). Names were converted to human gene symbols, whatever the organism studied; row order is not kept.

Genes (203): ADIRF AFF3 AGO2 AGR3 AHNAK ALDH3A2 ANLN APOBEC3B AQP9 ATOSA ATP6V1C2 AUNIP AURKA AURKB AZGP1 BBOF1 BBS1 BCL2 BIRC5 BLM BORCS7 BTG2 BUB1 BYSL C1orf21 CA9 CARD10 CCDC170 CCNA2 CCNB2 CCNE1 CCNG2 CD163 CDC20 CDC25A CDC25B CDC45 CDCA3 CDCA5 CDCA7 CDCA8 CDK1 CDKN2A CENPA CENPE CENPN CENPW CEP55 CFAP69 CHEK1 CIRBP CKAP2L CKS1B CKS2 CLIC6 CMC2 CMYA5 CPEB2 CST3 CSTB CTSV CXCL8 CYB5D1 CYBRD1 DACH1 DAPK1 DEPDC1 DKC1 DLGAP5 DNAI7 DNAJC12 DNALI1 ECI2 ELOVL5 ESR1 EXO1 FOXA1 FOXM1 FPR3 GAPDH GASK1B GFRA1 GGH GLI3 GLYATL2 GPD1L GPSM2 GSTM1 GSTM3 GTPBP4 GTSE1 HJURP HSD17B4 HSD17B8 IGFBP2 IGFBP4 IL6ST IMPA2 INAVA IRAK1 KCNG1 KCNMA1 KCTD3 KIF13B KIF14 KIF20A KIF23 KIF2C KIF5C KRT6A LAD1 LAPTM4B LFNG LMNB2 LRIG1 LRP8 LYPD6 MAD2L1 MAPT MCM10 MCM2 MCM4 MCM6 MCM7 MELK MLPH MST1 MTHFD1L MX2 MYB NCAPG NDC80 NFIA NME5 NOP2 NOSTRIN NOVA1 NRIP1 NUP205 NUP93 NUSAP1 OGN PDCD4 PFKP PHYHD1 PIMREG PIP PLAAT1 PLAT PLCH1 PNP PNPLA7 PRC1 PSMB2 PTGER3 PTPRT PTTG1 QDPR RAB27B RABEP1 RAD51AP1 RBM38 RERG RFC4 RIPK2 RNASE4 RPP40 RPS23 S100A8 SACK1D SCUBE2 SH3BGRL SKP1 SKP2 SLC16A10 SLC2A1 SLC39A6 SLC40A1 SLC7A5 SOD2 SOX11 SRD5A1 SRPK1 STC2 STIL STK32B SYTL4 TAT TBC1D9 TEAD4 TFF1 TFF3 TMEM26 TPX2 TRIP13 TROAP TTK TUBA4A UBE2C USB1 VGLL1 XBP1 YEATS2
Column: oncsis201414x2.pdf-0-Input; oncsis201414x2.pdf-0-HGNC_ID
Caption: Click here for additional data file

Paper: PMC4007196
